Gene lists read by software from the paper's tables and supplementary files (Rummagene). Names were converted to human gene symbols, whatever the organism studied; row order is not kept.

Genes (10): FOXC1 NFE2 POU2F3 EGR3 MKX ELF3 FOXN4 MSC ID4 EGR2
Column: pone.0167392.s003.docx-0-S1_Table_The_top_10_most_up-regulated_TFs_during_the_course_of_KC_differentiation
Caption: us to find that FOXC1 is significantly up-regulated during the progression of KC differentiation (**S1 Table**)  The top 10 most up-regulated TFs during the course of KC differentiation.(DOCX)  Click here for additional data file

Paper: PMC5132327
